Paper: PMC11475476
Gene lists read by software from the paper's tables and supplementary files (Rummagene). Names were converted to human gene symbols, whatever the organism studied; row order is not kept.

Column: animals-14-02771.nxml-Table_1-Gene_Name
Genes (5): VEGFA, LIF, SIRT1, HOXA10, AKT1
